Paper: PMC6348045
Source: Rummagene, which extracts columns of genes from supplementary tables. Genes are given as human symbols even where the study used another organism, and not in the table's order.

Column: v1.xml-Table_2-Gene_name
Genes (17): PTPRD SMYD3 RBFOX1 MLLT3 PRKN LRP1B ANK2 FHIT PTPRG BBS9 AUTS2 ANKS1B MMS22L CTNNA3 CDH13 SLC24A2 MACROD2
